Paper: PMC11617364
Source: Rummagene, which extracts columns of genes from supplementary tables. Genes are given as human symbols even where the study used another organism, and not in the table's order.

Column: DataSheet2.csv--Unnamed_0
Genes (482): ANKRD42, DCAF16, FRZB, TLE2, IFT122, SOD3, TTC32, SERPINA1, PPP1R13B, SUMF2, LDOC1, CYTL1, EIF4B, EPM2AIP1, PLSCR4, BOC, RARG, TMPO, ABCA5, SF3A2, H2BC21, SERF2, KLHL23, GPRC5C, PLPP3, APOL3, ALMS1, COL3A1, TNC, NDRG2, POLR2A, CRIM1, TLE5, PRPF19, ZNF880, CITED2, NTRK2, STK11, SPINT2, ZNF493, MNS1, GPC6, TCTA, BAG6, PCDH9, SEPTIN11, GAS6, H1-4, LETMD1, GUCY1A1, TMTC1, DEPP1, DYNC1I1, D2HGDH, VRK1, ZNF395, SCARA3, H1-1, PI4KA, STMP1, TBC1D2B, FMO2, EP400, TAF7, TNRC18, NFKBIZ, TXNIP, TNRC6C, TSPAN2, TXN, AOPEP, ATOH8, MOB2, CCPG1, FAM193A, SORBS3, FAM161A, APOD, GALNT10, NUBPL, SULF2, GSE1, RABAC1, SVEP1, TNS3, MPPED2, SREBF1, KHSRP, SCUBE1, RTL5, GPR88, ZBTB16, UTRN, ZXDC, RNASEK, C3, CDC42EP4, H6PD, SEPTIN10, TGFBR3L, FKBP8, ARSD, ZFP36L2, MSMP, EFHD1, PRDX4, CTDSPL, CADPS2, LUM, HTRA1, RBM42, ITGA10, THEM4, BTBD8, ZFAND5, USP11, COL5A2, ULK1, VIT, HLA-B, SLC26A4, DDX54, MGST3, CYP4V2, ASB13, MAP2K6, CHRDL2, CPXM2, GPRASP1, PPP1R36, COX6C, SLC20A2, VSIG10, FBXO31, MYOC, ZNF70, PITX1, AKR1C2, MYLK, RASD1, ZNF703, FGL2, KBTBD11, PIEZO2, GSTA4, GSTO2, ANXA1, INPP4B, PM20D2, U2AF1, TUT1, TLE1, NEGR1, BEX5, SVIP, TAF1, ANKAR, TGFBR3, PLXND1, SERPING1, TMSB4X, EHBP1L1, ASS1, PLXNB1, LAG3, PEBP4, H3-3A, GPX1, S100A4, IRF3, NEBL, HLA-F, HEXIM1, FADS3, NIBAN1, MEPCE, SLC38A10, ELL2, COL6A1, UTP3, SEC61B, DRC11, ZNF91, MYO18A, BCR, DDX51, HHIP, BAZ2A, ST3GAL5, ADGRG6, KCNMA1, RARRES2, VPS51, NCOR2, SLC14A1, AKAP12, TRIM56, WDTC1, TDRD3, S100A11, ABCA6, TUFM, SPEN, APOL6, RBP4, PRCD, SLC7A8, EXOC7, HIP1, CA11, H4C3, TMEM204, PRG4, EIF3D, GBP2, STAT5B, WBP2, VPS13B, PKP4, CMYA5, AFF1, ZNF559, MAN2C1, ATAD2, PLAAT3, MLLT6, CBX7, RHOU, IL6R, MSH3, H1-2, OGN, IL16, C1RL, ADH5, EPS8L2, BTC, CEP164, TWIST2, MGST1, GCHFR, ACADL, CYGB, NME2, GEMIN4, NUDT2, ATP6AP1, CPAMD8, CBX6, ALDH2, COLEC12, DAPK2, WSCD2, SPP1, PRRC2B, ROM1, JMJD8, MAGI1, FRY, PCDHB14, THSD4, ETS2, DDX23, VAMP2, GLDN, MYOZ3, CFAP70, RALGDS, LTBP4, GSTM5, KIAA1614, PPP1R3C, CAV1, GIGYF1, BMPER, HAAO, ZNF583, BCL6, GNL1, ASPN, TNS1, PARM1, PTCH1, RAB3IL1, OS9, WDR83OS, TRIM66, FBXO17, FBL, FBXW4, CEBPD, PLAAT4, HLA-E, CD74, ZNF471, SCIN, LGALS1, SEPTIN7, ARHGAP42, SNCG, XRRA1, FKTN, LRIF1, PDE3B, MCM3, TMT1A, TSC22D4, NLGN1, CRTAP, SIM2, RCL1, ZC3H8, PRKCSH, INF2, ATP2B1, SIDT2, OST4, TCEAL6, LGI4, THNSL2, ARRDC2, INPP5A, MXRA5, ITGB1, CHDH, SPARC, EML2, TAGLN2, POLR3C, TBX15, MYO1C, RPL4, NOP53, MYO15B, PLOD2, COL1A1, TSC22D1, DDIT4, RPA1, SC5D, FAM228B, HMCES, PALD1, IGFBP7, FAM53B, MAVS, CTSS, KRT8, METTL16, CCDC85A, IFIT3, ARFGAP2, DMKN, SAFB2, LTBP3, KITLG, COL6A3, AR, SEPTIN1, SOX6, EPS8, JADE2, TENT5C, ECH1, DIRAS3, OAZ2, PRKAG2, VAV2, PIK3R1, DCXR, PNPLA2, FBLN1, S100A10, FAXDC2, H2AC20, DSTN, CACTIN, GDF10, RAB5B, EPHX2, KCNC4, GPM6B, ZFHX4, FOXC1, NRG2, TSPYL2, MKNK2, WFS1, NFIB, RORC, TNPO2, XPC, WWP2, ATP5F1E, KLF15, ZNF518A, CPE, WASHC4, SHFL, HLA-A, SCAF1, ISYNA1, RALY, ARMC9, JUP, MIF, COL1A2, SWT1, IL17D, LRP5, ECRG4, BEX2, FN1, HOXA10, EFNA5, LENG8, ALDH6A1, IGF1R, RAB11B, ANKDD1A, LRIG1, CTSC, PROSER3, HRCT1, ASNSD1, THAP7, PDK4, NUMA1, PPIB, ANKRD11, SEMA3E, ASPSCR1, SMARCC2, CWF19L1, CERS5, POGLUT3, PPIC, TCEAL2, PAWR, MELTF, TNFAIP2, SIPA1L1, SEC61G, RASL12, HOXA11, COL5A1, TMEM92, TPCN1, HLA-C, UBA1, GPX3, CD99, BRD4, CALCOCO1, ADSS1, SUN2, NFYA, KHDC4, ECSIT, CRIP1, NR1D1, SLC66A2, MCM5, PPP2R5C, PLPBP, ZMAT1, MSH2, SCRG1, IRS2, NFIX, MTUS1, GALNT15, SYNGAP1, IGF2R, MAPK3, RBIS, BTG2, MPRIP, CHI3L1, SMO, CENPL, CTF1
